Paper: PMC11743796 (part 3 of 5)
Gene lists read by software from the paper's tables and supplementary files (Rummagene). Names were converted to human gene symbols, whatever the organism studied; row order is not kept.

Column: 41420_2025_2295_MOESM5_ESM.xlsx-aged_LPS_BV-2_vs_human_upreg-mouse
Genes (2482): GORAB, GSAP, HDLBP, AMFR, SWT1, KIF3C, PARP14, AGTRAP, CDCP1, HMOX1, RAD23B, MPEG1, RBM18, FOXA1, AARS1, ATG16L1, DNAJC1, KRCC1, WAPL, WIPI2, CPSF2, PLEKHM3, TRMT61A, SLTM, ARHGAP44, SCAMP3, PARP16, BAG3, PARP9, YWHAG, HCFC2, NPRL3, SARNP, ARCN1, TBC1D9, RENBP, RDH13, AP5B1, OSER1, AMOTL1, TUBB6, M6PR, ZBTB20, NME2, GBE1, RAP1B, TNFRSF8, USP16, EXOSC10, PPARD, OTUD5, STK11IP, SCN11A, SP110, WNT6, DYNC1I2, ME1, SEH1L, CD300LD, TYMP, MS4A14, PELI1, IFT57, EIF3M, SFN, PEX12, FABP4, ANXA5, CASP1, NCSTN, DRD1, TRIT1, APTX, TULP4, TEX264, SLC43A3, KLC2, RUSC2, FAM107B, XPO6, ECE1, PPP1R18, FLRT2, VBP1, ABCA1, XIAP, MLLT3, PSMD10, WDR75, ATP6V1H, FZD5, TMEM39A, SETDB1, TMEM38B, TBC1D9B, DONSON, PRDM1, DUSP5, PWP1, EIF3C, LYRM1, PLXNA2, CD40, MID1, FUS, TTN, PHLPP1, PSMD7, IL1RN, RSBN1, RAI14, FNDC3A, PTK2B, PFKFB3, CAST, RAB18, PFDN2, DUSP16, SEMA3G, GGTA1, RTN2, TMBIM1, TBC1D10A, FURIN, GALNT3, CYTH2, PDE8B, TRAF3IP2, DDX56, NUS1, UBE2D3, RPL23, GPR68, KIDINS220, RNF34, ITPR2, FAM171A2, ELK1, DTWD1, DNAJB9, IER2, LIMA1, GATA3, SENP2, FANCC, RAN, LSG1, PITRM1, MED10, EIF3L, MBNL2, PRPF39, FBRS, BRAF, CAPNS1, BIK, EEF1B2, SSR3, ZEB2, BRPF1, UFM1, CHST7, SLC40A1, ALS2, SENP3, SLC61A1, CFL1, CEP135, FBXO4, CCDC106, WIZ, KDM5C, TSG101, SESTD1, SLC25A44, PCYT1A, VPS37C, DYNC1H1, PALS1, NSUN3, FLNC, UBE2G2, BOP1, FAAP20, SAV1, TMC3, PSMD4, DCAF13, GPR137B, RELB, NQO1, EIF3D, SNTB2, UBE2Q1, SLC35A4, TSPAN31, SNRNP35, TLR9, CCL22, SLC28A2, ST18, RPL18, PVR, SGMS2, GNL1, STX6, ELOVL1, AK2, MIEN1, TAF1B, USP35, RAPGEF2, PRRT1, TPP2, PDGFRB, UST, SLC45A3, IPO7, ST3GAL5, SERINC1, CELF1, HDC, KPNA6, BSDC1, THAP6, JMJD1C, ELF1, IL27, ANKDD1A, TTC19, HSD17B12, MAP4K5, PARP12, ST3GAL6, RHOG, OAS3, PMM2, CUL5, IFITM3, NAPA, AVL9, SGMS1, ASNS, G3BP1, TMED9, GNG12, DBT, DNLZ, CACNG8, SUMO1, PRMT1, YWHAH, REPS1, TRMT112, PKM, SLC15A3, RBM25, TIPARP, HK2, ARAP3, NOP58, TFG, NSA2, STRN3, TCP1, SLC30A9, ZC3H12C, ATP6AP2, FAM204A, BTF3, MARCO, MLLT6, POLR1B, BRD4, RAB6A, TPM1, PLS3, MCCC1, MCOLN2, MORF4L2, CCL7, BPIFC, DKC1, RALA, UBE2J1, LOX, IK, EFL1, OGFR, IP6K2, TBL3, EAF1, BCL2L11, RBPJ, RALGDS, UBA6, TMED8, SDC4, SDK2, CCRL2, PHOSPHO2, TET2, RGL1, SLC39A6, PLPP5, NGLY1, SLC44A1, ANXA1, ARNT2, SRP72, ATG4A, PSMC4, TUBB1, NAB1, PANX1, ADAM8, AFG2A, RBM7, FAM220A, SERPINE1, HIC2, ZFYVE16, CTU2, EXOC3L4, CNPPD1, TRAFD1, PFDN4, SMCR8, CALU, SUN1, CWC25, PER1, ARID3B, GPBP1, MAB21L3, ADAMTSL4, STK38, MYO19, CHMP5, TOR1AIP1, OTULIN, PTPN22, CHMP7, TATDN2, NUDT9, CSTF3, KPNA1, ZCCHC2, SAMD8, NUB1, SNX18, CHMP4B, CALM1, FBN1, SQSTM1, MTF1, PIP5K1A, CCR10, TMEM176B, FHL3, DCUN1D5, BLNK, PSEN1, NIBAN1, OIT3, DCUN1D3, SLC37A3, CMTR1, STAMBPL1, ENTHD1, LAP3, DOCK4, ETS2, IL7R, AP3D1, ALAS1, COPS7A, DMTF1, GRSF1, MEA1, RPS6KA2, LIX1, PCGF3, ELL2, EPB41L1, OPTN, POLR3A, NLE1, CSDE1, DYRK2, DCAKD, PSMF1, CRK, PPP1R12A, RAB20, TMEM248, DDX1, CD274, IL16, CDC34, SLC7A14, GPR35, PPP4R2, DENND2D, SCG2, CLASP1, OSBPL3, RPF1, KCTD12, PKN2, BZW1, PIGL, RAD9A, DAD1, PPM1N, LTV1, U2AF2, CALCRL, TNS3, SAMHD1, CD44, BTAF1, MRPL45, UTP23, CDC42SE2, CLCA1, IL1R1, PLAUR, CLDN12, NOP2, METTL16, BCR, PAPOLA, CLK3, TMEM43, AMN1, NOC3L, LRP12, VAV2, HIGD1A, DAPK3, AP3M1, GTF2F1, PCF11, PSMB2, GPATCH4, GOLPH3, BET1L, CBARP, GHITM, CLTC, SLC9A1, RRP12, UBA3, TCOF1, RBM4, NOP14, LYAR, CDK9, SLC35E4, GBP5, CCL4, LRIF1, ETF1, ITGA5, KHDRBS1, GTPBP4, CD74, FUBP1, TMEM68, NGDN, RANBP2, UPF3A, XRN2, NECTIN2, PROCR, IMPACT, GDPD5, ATRIP, FARSB, IST1, PDGFB, MAFF, EEF2, CSRNP1, HEATR6, FGR, WEE2, SLFN5, CAMP, CYP26A1, IL36R, TRAPPC8, SIRT2, PPHLN1, UGCG, DYNC1LI2, DNMT3L, CLDND1, CSNK1A1, GGCT, ZRANB2, NAIF1, MMP12, BNIP2, VIPR2, SLC7A1, CLN5, MAFG, PSMD11, HNRNPH2, NUDT18, PSMA2, CADPS, TWF1, ZFP36, IFRD1, MKKS, NUP88, CMIP, PLK3, HSPA5, SIX5, PLA2G2E, SEC63, PSMA6, PTPRG, ELOVL3, UTP15, PEDS1, REST, RAB12, NAA25, PRMT3, ECI2, CACNA2D1, STAT2, SLC8B1, P4HA1, CERS6, ARHGAP8, WBP2, RASA2, PSMC2, MLLT1, GBP3, SRPRB, GPRC5D, GTF2H1, PRR5L, PINX1, RBM45, S1PR2, PIK3R1, FNDC7, NAA50, WDR77, NFKB2, CDKN2B, CDK17, DCBLD2, FAM133B, SMURF1, UBE2Z, SLC38A7, HUNK, DUSP1, SRFBP1, PABPC1, GRB2, CACNA1B, RTP4, HGS, HMGA1, SYNE2, CTNND1, PLAGL2, CCDC186, CD2BP2, FAM111A, RNF121, GSS, CSF2RA, CCL2, SUN2, TRPC4, ZDHHC18, FBXO22, WNK1, AP1AR, SLC4A7, TOR1A, MED11, MBD1, CLPTM1L, MED21, SMIM7, MX2, SMNDC1, OTOR, SERPINB8, CYP26C1, FCF1, CCDC88A, DDX31, TTPAL, PTGES3, CLCN3, CHD1, FOXN3, DNAJC7, OTUD1, TRPM4, SLC39A2, OLR1, HBS1L, SNX30, MAPK1IP1L, ADGRE1, VTI1B, TOP1MT, TSHZ1, TFCP2L1, RPL14, ZC3HAV1, ARMCX3, PABPN1, TBCE, ATP1B3, RPL3, PIK3R3, CHURC1, PLSCR1, CLINT1, CCNL1, NABP1, MROH2A, CS, ODC1, LIPN, PNP, RPS5, COL4A2, PSMD6, NRP2, RSL1D1, ANGPT2, MAP2K1, SEMA4B, ZNF638, POLE4, NEURL3, RNMT, PTPN11, COQ10B, MFF, APPBP2, CHSY1, PGPEP1, RIOK3, ILF3, GGPS1, SH3BP2, ATP7A, MAPRE1, TRIM35, TBK1, PPP1R15A, TSLIG3A, IREB2, STX12, LCN2, DRAM1, MICALL1, HNRNPM, ANKIB1, SETD5, DSTN, DNAJB6, EIF5A, DLGAP3, COG3, TNFRSF1A, HCK, NECTIN4, PPM1K, EPRS1, GFPT1, RAB8B, CHPF, CFL2, SLC12A4, MYD88, RNF19B, TUBA1C, LYSET, BLZF1, CFAP251, CEP170, HOMER1, PILRA, SLC35D2, CCDC71L, IL6, MET, SLC25A17, CELSR1, NCOA6, AFG2B, MANBAL, AFDN, PTGES, GTPBP6, MYH10, CREB3L4, SWAP70, VMP1, SRA1, KRTCAP2, ADRA1A, USP24, SLC9A4, METRNL, NUP160, NOB1, FKBPL, MYEF2, CD300E, LONP1, ARF6, CYRIB, ID2, KLHDC4, DGAT2, TSR3, MTURN, KDM7A, RHEB, HCAR2, CLCN7, ZNFX1, TRIM32, FOXN2, WSB2, MYADM, NKAIN1, ETV6, AKIRIN1, VCAM1, CHPT1, BATF2, MRPL32, POFUT1, DDIT3, ATP8B3, PRRC2C, SEZ6L2, PHLDA1, UBA5, ABCF2, BRD2, GPD2, MAX, POLR3D, RRP9, SLC25A28, ASPSCR1, ZBTB21, UBLCP1, ARHGAP25, SERPINC1, SAMSN1, DYNLT2B, KARS1, GPR132, AMBRA1, AP1S3, BCAR1, TDG, PTPRC, TARBP2, PIGZ, DPF2, STAM2, GABARAP, DCLRE1C, SLC30A4, MRPL39, CCDC180, CREM, PSMC6, TMEM131, TBC1D13, PDLIM7, RFFL, GTF2F2, LRP10, DLG1, MPP2, TAF9, FNIP1, RUNX1, FBXO6, LHFPL2, SLC6A19, PISD, AP2B1, KDM2A, KLHL28, XRCC5, MCM9, THAP1, LMO4, SLC2A1, SRM, JDP2, FXR1, DTX4, ACTR1B, NME6, ERO1A, CPEB2, USPL1, PTRH1, IL27RA, MAPK6, CCL3, IL18, PUS3, CCDC88B, ATIC, SLC39A14, ARID5B, RMDN2, PSMD3, CLEC4E, ACSL1, ITPRIPL2, OCIAD1, ADAMTSL5, ZNG1A, HSPA9, ELAVL1, SPRED1, SERP1, TAGLN2, LAMC1, EXOC5, ICAM1, SDCBP2, THUMPD3, ZBTB17, SYT11, CREBBP, ZDHHC21, TRIM26, NDFIP2, FASTKD2, RAD54L2, ATP6V0B, SPRTN, ZSCAN20, SEC23B, TRIOBP, ARMC6, RNF180, RPP38, CUL1, TAOK1, ARL11, PAM, TPRKB, ATP6V0D1, GNPTG, EDEM2, TOR1B, RACK1, TBC1D20, SRGAP2, SP100, FICD, TSR1, MFSD1, SNCAIP, RASIP1, CDC27, WSB1, SCYL2, SPINK5, TAOK3, SOCS3, ATP6V1E2, ZFP36L2, VPS54, ANKRD17, ZBTB10, ZBTB11, SURF2, SSX2IP, TMEM229B, MAGOHB, PLEKHO2, OSBPL8, TFE3, IKBKB, RNF149, PTCHD1, SESN2, ARPC2, UBXN8, XRRA1, CHM, CD109, FAM219A, PRMT9, AMMECR1L, MICALL2, GAPDH, APBA1, ACOXL, BAHD1, TNIP1, PLA2G5, NF1, TNPO2, MAP1LC3A, TBX10, ZNRF1, PLEKHO1, CORO1B, ANTXR1, TMED5, DOK7, H3-3B, DNAJB4, SLC3A2, UBE2L3, TIGAR, RALB, USP18, SDE2, LRP4, DLGAP2, VAPA, IER5, CXCL10, SPTAN1, KCMF1, AEN, EYA3, RBSN, WDR59, SCFD1, THEMIS2, STXBP3, LASP1, DVL1, PAK1IP1, LAIR1, PARP8, USP36, MAP6, BBIP1, LYST, IL2RG, FAM20C, RNPS1, TNN, AXL, HGSNAT, RHOC, ZNF346, VAV3, CDC50A, PPFIA3, R3HDM2, FBXO38, GBP2, ABCC4, PRKAA2, IGSF8, REXO2, DIMT1, SLAMF9, GAS2L3, SH3GLB1, ORC4, GPATCH3, TBX15, FBXW11, PTPRCAP, MRPL54, ATG4C, MTRR, ZFAND3, GTPBP2, LPGAT1, PMP22, TMEM230, PCGF5, MOSPD2, SAMD9L, ACSL4, UBXN4, COG6, DLD, GORASP2, DLGAP4, NTNG2, RPS11, TSC22D2, CSF3, POGK, BLVRB, AMER3, CP, ZBTB32, DUSP4, INTS8, CLIP1, TARM1, PLCD3, XAF1, TOP3A, NADK, LGALS3, PPP1R11, C1QTNF6, PARD6B, NFKB1, MAP3K8, GNB1, PDXDC1, SLC7A5, STRAP, RBMX, DHX58, SLAMF7, OXSR1, SELPLG, CNIH4, TGDS, UTP20, CNOT4, SUSD6, BACH1, CLCN5, AQP3, SH2D6, HIVEP2, CCT8, ZFAND5, ATF1, UBQLN1, CCT2, MDM2, TLK2, LARP4B, AQP8, LY96, TMEM140, PML, CLPB, LDHA, INO80E, SERBP1, HEATR9, ORC2, TRPS1, MORF4L1, PPP3CC, RAB21, PNO1, FBXO30, HYAL2, AGPAT1, CRYZL1, STK17B, DIAPH1, TTYH2, CHST11, TRAF3, SLC39A4, SCAF4, ERAP1, TNRC6A, NCKAP1L, CSNK2A2, SMAD2, RBPMS, F7, U2AF1, SPDL1, PLEKHA8, HAX1, ABLIM2, BEND6, ATXN7L1, RNF20, RTN3, B4GALT5, CARS1, CCT6A, CD5, RNF114, CPNE2, MKRN1, PTBP3, STARD3NL, ARF1, PI4K2B, TALDO1, IL10RB, FOXH1, ISG20, RCAN1, AREL1, PHF10, PRKAB1, ZFAND2B, ANKRD13C, VIM, RNPC3, VMA21, SLC30A6, WDR91, ZDHHC13, FARP1, CBLB, SNX1, SLC30A7, PGD, MMP14, COX17, RUMY1, GDPD1, TNFAIP1, PHAX, NECAP1, C1QBP, RNF183, CTSB, HTATIP2, NAA15, ASB1, GUCY2C, TBC1D15, RND1, GTF2A1, TANK, NR1H3, PNPT1, TIPRL, P2RX4, GRIPAP1, LTB, IFNGR2, PCDH7, PPIC, CCDC93, FCER1G, PGAM1, RLF, RIT1, INPP1, P3H2, TEX12, PTPRN, BCL10, AK4, ATP8B4, RAVER1, TLR6, DDX18, TLN1, DHX15, NRAS, PGK1, HSPD1, ATP6AP1, NPC1, TNF, RASSF1, CSNK1D, SOCS1, XTBD1, PAX5, ATOSB, TMEM214, ANXA4, XPNPEP1, HVCN1, RPH3A, KDELR2, MTFR1, APBA3, IL1B, PRKRIP1, RPL21, ETV3, MYL12A, NT5DC3, SDCBP, SOCS5, IFIH1, TXNL4B, ARFGAP3, GIPR, LTA, PTPRE, PSME2, TMEM106A, SNX10, SHTN1, AK6, ATG12, REXO4, IER3, SLC16A6, TRMT10A, IFNAR1, PSMD14, KSR1, BRK1, HSPA4, RPL19, EIF3B, USP53, GSE1, BTG1, ZMIZ2, PTTG1, TRPV2, B2M, RASSF8, MORC3, DENR, LONRF3, CHD7, IL15RA, ASB6, TMEM198, PRKCD, TXNRD1, FKBP15, DGKD, ABHD17C, CHCHD4, PSME1, ADAM33, RRBP1, PLEKHH2, RYBP, SYNJ1, BASP1, ATP11A, APEX2, DNAJC14, EHD1, AHNAK2, RBM19, FCRLB, BCL2, GPR84, ESD, FAM167A, EXT1, FTH1, MLX, GCC1, PSMB4, ARHGDIA, PTGS2, CTBS, SAMD4B, PSME3, ERCC3, CCDC43, TCP11L1, YBX1, DCP2, NUPR1, RAPGEF5, SLC36A4, GNAQ, EHBP1L1, PSMB5, FTSJ3, RCCD1, RIC8A, GNL2, CTIF, SH2D2A, ATG4D, ARRDC4, NOD1, IGF2BP2, CYP20A1, VDAC3, LRRC42, PDE2A, SYS1, MTERF3, AFF1, PSMD8, SH3PXD2B, CLN8, MBOAT1, LIMD1, MSN, BECN1, EFTUD2, SPATA13, RBMS1, KPNB1, SPTBN2, YARS1, YY2, PSMA4, NSD1, CD38, SSTR5, WFIKKN2, MLLT11, RPE, TRIB3, PES1, CYB5R1, CD69, WTAP, ZSWIM4, TMTC3, LAMTOR3, PHF23, GOT2, JMJD4, CMPK2, CDC42BPA, HSD17B7, DUSP8, FOSL2, CARHSP1, TGIF1, RNF213, ELP5, CUL3, PTPN23, PLEKHA1, CCR9, TRAF2, ALKBH5, NOC4L, TRIM14, MAFK, IPO4, SMG7, HMCN2, EFHD2, PGAM5, RRAS, STK35, CFLAR, LACTB, PLEKHH3, TNFSF10, POLB, FNTB, NFE2L2, CDC42BPG, USO1, KLF16, GAB2, ATP6V1A, ABCA5, MTTP, GPN2, SLC31A1, SLC10A6, ALPK2, KAT2B, SLC11A2, AFP, TXLNB, WAC, B3GNT2, HERPUD1, GGNBP2, FRMD6, MREG, USP12, LRCH1, PABPC4, ARHGAP10, HNRNPAB, NOS2, RNF41, P2RY2, GOLGA4, LRRFIP1, RRM2B, SURF4, GLA, ADNP2, EIF4G2, HARS1, CTU1, MAP2K3, TLR2, SLC25A12, ABI1, SPTLC2, RPL4, LATS1, CD302, SCIMP, PCED1B, ANKRD33B, HUWE1, SRGN, NPM1, HBEGF, DOT1L, ACTG1, HELZ2, FASTKD5, TICAM1, RANBP1, PPP1R2, ATP8B2, ITGB2, RNF111, NAALAD2, POLR1D, GDF15, RPL39L, AFF4, SH3BP5, PYCR1, RARS1, NUFIP2, NOL7, SLC6A12, HS1BP3, BUD31, NEDD4L, DTNB, RAB11FIP1, ANKRD11, GK5, ARL8A, TOLLIP, TRAPPC6B, NLRP3, FBXO42, ARFRP1, SLC9A8, EIF2B3, KEAP1, TMEM72, ZFP91, SRPRA, FBXW8, AGPAT4, EIF2S2, METTL1, PARP10, LZIC, CCT3, FKRP, PRKX, USP4, SLC20A1, TASP1, TRIM13, IL13RA1, DST, RAB5C, GPHN, NHLRC3, PPP2R2D, SMYD5, ZYX, PRMT5, MARCKSL1, PPID, YME1L1, PACSIN3, YTHDC1, CAPRIN1, UBE2L6, BYSL, CRCP, ELAC2, KATNBL1, FLNB, DNAJC21, CDKL3, MYO10, CAMK2D, SMC5, IGBP1, BID, KIN, TNFRSF10B, DIAPH2, FHOD3, ZC3H12A, NIBAN2, LIPG, CIB1, EFCAB6, NLGN2, SRF, EIF3H, ADAM17, TM2D1, FYB1, ZCCHC9, IMPDH1, N4BP1, SLC39A1, COPS8, IFNB1, RAB2A, ABL2, SLC30A1, RPS6, DAB2IP, NUP98, LMBRD1, MVP, TMEM120B, MYH9, NUDT13, CXCL16, NFE2L1, XRCC4, NFKBID, PRDX5, ZC3H7A, PPT2, PRPF31, CRIM1, ERGIC2, POLR1A, METTL6, ITGA4, FEM1B, POMGNT1, TGM2, DGKH, VAV1, GATAD2A, STMN4, ATP13A4, DHRS3, NAMPT, GNG5, PREP, LIG4, SF3B4, CXCL9, HECTD2, RASSF4, MMP9, CTTNBP2NL, SLC25A38, GALNT4, UFSP2, PLK2, RTN4, STAM, MRPL53, BLCAP, MMADHC, CDC42, PID1, CLEC12A, DCTN2, TRIM46, RNF145, KMT5A, PSMD5, PSD4, SPEG, TNFAIP8, PPP2R5B, SPECC1L, MGAT5, MAK16, DPH3, WARS1, CCDC122, CHST14, LIMS1, STK40, CTNNA1, IFI44, PARP4, NPEPPS, VCPIP1, CORO2A, MBD2, PRDX1, RPS6KC1, SYT14, LMOD3, RHBDD1, NAE1, TTC1, IFFO2, HP, ACTR2, AFG3L2, IPO13, CLTA, RRS1, ATP6V1F, EIF3E, PPM1A, CTNNB1, OTUD7B, AGO3, DENND4B, ADAR, SEC23A, CCDC86, TBC1D1, ANKRD66, MEP1A, AOAH, TRIP12, RAB5A, NCOA7, CREB5, UBAP1, B4GALT3, CACUL1, RASGEF1B, SIGLEC1, EIF6, TMEM138, EEF1A1, PPFIBP1, PARP11, MITD1, MYO1E, TYW5, MCMDC2, GLTP, FNDC3B, SPECC1, LMAN1, VAT1, PSMB6, XYLT2, IKBKG, MX1, MDFIC, ADO, CCL5, APBB2, CDK18, ACBD3, RIGI, TXNDC9, TRAM2, AXDND1, IDUA, LCK, MTMR10, FOCAD, PDCD6IP, NFKBIL1, DDX21, ATP6V1C1, HTRA1, GPATCH2L, ARMCX5, PLPP3, RAB3GAP2, BCOR, KANSL1L, ATP11C, NSUN2, YBX3, HMGXB3, MALT1, MAPKBP1, GCH1, RRN3, SEC24D, ADHFE1, HNRNPA1, PSMA5, SLC25A33, SLC25A37, S100A10, B4GALNT2, BRD7, SMIM15, GPR85, PCID2, SLC23A2, HACD2, TUBB2A, SLC35E1, JMJD6, EIF4E2, HILPDA, PPP1R9B, SLCO4A1, INO80C, FAM8A1, KDM4A, PTGR1, PPP1R15B, TES, PLBD2, AGRN, RBMX2, MILR1, LIPE, TRIM29, SNX16, TMEM192, MYO1G, YIPF7, CNTNAP1, DCTN4, IL1A, VGF, CYB561A3, PIGV, CXCL3, RAB7B, CRLF2, RAB10, GORASP1, ST7L, KLHDC3, TOP1, OSTF1, KCNAB1, DDX24, TAF15, ANXA7, CBLL1, IL34, MITF, HPN, NPLOC4, CSNK1G1, LAMC2, HRC, ELP3, ZNF428, SCAMP1, ACTB, CAT, TRIP10, SEC24B, PLCB4, TRIM21, PSMC5, HDAC1, ZFAND2A, PLEC, DARS1, TOR3A, GTF2H3, CHTOP, ATP13A3, VHL, CASC3, GALNT7, NOTCH2, RPS20, PIK3R5, PSMD2, STIP1, CMTM3, PDIA5, COL6A3, GBA1, FYN, LPXN, SMYD1, NFKBIA, AKAP12, VPS33A, ERLIN1, ATP6V1E1, SETDB2, EZR, SNX6, SLC7A8, NMI, SNRPC, BMS1, MRGBP, EDN1, OSBP2, ELF4, TRAK2, ZBP1, BIN1, SEC61A1, SP140, CYB5A, UBE2S, NMD3, GADD45B, EVI2A, TMBIM4, ITGAL, MTDH, TMEM184B, TESK1, TPM3, SLC2A6, SAFB2, GLIPR2, GDI1, RNF11, SUCO, DNAJB11, LPP, EWSR1, TOR1AIP2, ADH7, MOCS1, ATG13, ATXN1, PCED1A, NFAT5, GMPR2, HSP90AA1, NXT2, RNF115, TTC39C, OSM, GGA1, PRRG4, AP3S1, BCL7B, CLIC4, KTN1, CD180, GOLGA3, FAIM, MIX23, MAP4, CDKN2D, SLC48A1, CDC42EP2, SLC22A4, MTSS1, ABCF1, NSFL1C, CDIPT, UBB, EIF1, MPHOSPH10, MNMIP1, TANC1, LAT, PTGIR, TMEM60, CCT5, GOLGA7B, RAPGEF1, UBE2Q2, PLAA, HEPHL1, PAFAH1B1, RALGPS1, ALG8, KDR, UBXN2A, ABHD10, KCTD9, PRSS50, JADE2, ADORA2A, BTBD10, CXCL2, GAS7, DPYSL2, IPPK, CCDC59, ETNK1, SHBG, DERL2, INSIG2, RSAD2, SNX12, MAP4K3, F10, CPT1B, EEA1, ATP2A2, ING5, SEMA4D, ARHGEF2, SENP6, RICTOR, IGF1, RABGGTB, YOD1, SIRPA, REL, EBNA1BP2, MED6, MTCL2, SCNN1A, AQP9, CLCN6, VTA1, TRIB1, UBTD1, TREML4, KIF1C, LCAT, FAM13B, TBC1D2B, ARHGAP30, POFUT2, RPL24, SLPI, CPSF6, HOXB4, ARMC8, F3, PTPRJ, AMPD3, ACTR3, STAT3, RALGAPA2, TRAF1, DNASE1L3, PRKD3, OAS2, TNFRSF9, PGM5, SF3B1, GALNT6, RPS17, TRA2A, LZTS3, MAP7D1, TNFRSF12A, SLC1A1, AZI2, HBP1, CARD19, ARL5B, ATP2B4, ABRACL, IARS1, TGFB1, SPSB4, ARHGEF12, ASCC3, BCL2L1, DDX23, PGRMC1, ARG2, FYRD1, ANXA3, CNDP2, SPEN, CIAPIN1, UBA1, MED13, MAPKAPK5, RNF14, ERCC6, IL10RA, MARK2, EPSTI1, LACTB2, ADPRHL1, MYDGF, SENP5, NFKBIB, BCDIN3D, TMX1, PLA2G6, PPP2R1A, GPR18, SYK, CHAC1, SAP30, ACP2, EEF1E1, OPA3, GEMIN5, CDYL2, SLC24A5, CLIC1, ERP44, ADORA2B, FKBP1A, MIER2, CD72, ZZZ3, NCDN, DEGS1, LRRFIP2, CAPZA2, DCP1A, SNRPA, TTC7B, TRPM1, AP4B1, MXD1, RCL1, JAK1, CHMP2A, PARL, INPP5B, ERRFI1, GLMP, AP3B1, SASH1, RBM47, DR1, ADAM9, RILPL1, BTG2, VPS26A, SPHK2, DDA1, AGFG1, GLIPR1, RBM8A, ANP32A, CRLF3, CCDC25, UTP18, RNF6, SDC3, KCTD5, BDP1, STAT1, DHX38, PI4KB, SGSM1, HSPH1, IFIT1, HCLS1, COPS5, PLEK, PSMC1, IGF2R, URB1, CITED2, GMFB, RNF19A, MTFR2, DTX2, SF1, MYL6, TPST1, VEGFA, ST7, ACTR10, TNIP3, MCL1, BCL2L2, FAM222B, ZWINT, TOMM20, DDX3X, RHOU, SUGT1, MIDEAS, SPRYD7, ADAMTS4, ANKFY1, TAX1BP1, USP22, ARL1, TPM4, MYC, A1CF, HIVEP3, TOX4, LARS1, SGK3, BICD2, SLC17A8, GNAT3, NAPEPLD, STAP1, CRYBG3, PLD2, SPPL2A, MED28, ARID3A, HCCS, PSMD12, DYNC1LI1, USB1, LRSAM1, MAPKAPK2, SLC16A10, METAP1, MRPL17, GNPNAT1, TM4SF19, RPS4X, THG1L, SRC, CDKN1A, HNRNPLL, HSD17B2, ABCE1, CSTB, MINK1, DENND5A, C1GALT1C1, PSMD1, UCHL1, ANK2, TIMM17A, DTX3L, CPEB1, SUSD1, SLC7A11, NACA, CDK6, DPH6, IFIT2, FIP1L1, TNFRSF1B, VASP, CENPW, PA2G4, ENOX2, VPS8, DNAJA2, GADD45G, TAGAP, SIRT6, GADD45A, ARPC5, ZNF462, GIMAP6, ZBTB22, PMPCA, CEPT1, WDFY3, JUN, CFB, PARP3, IKZF1, GOLIM4, NAPG, IFI27, ZNF513, PRRC2B, CCT7, C3, UBE2J2, SLC35E3, FAS, LY6E, SMG8, STK10, PXN, PFN1, ANPEP, MTMR14, LITAF, CGGBP1, EIF2S1, TARS1, MYBBP1A, AKAP13, CR1L, DUSP11, PDE4DIP, IWS1, VAMP8, PTPN9, MS4A7, SERPING1, MPHOSPH6, MAP1B, RPS13, TREML2, ACTN1, PLEKHN1, SPAG9, IFI35, RLBP1, CLEC5A, CYCS, HSP90AB1, ACOT9, PPA1, SEMA5A, DAAM1, NRG4, COQ8A, FMNL2, IGLON5, CAB39, ZCRB1, CCDC63, IDNK, ESYT1, HYAL1, UBALD2, ELFN1, FAU, ZRANB1, WDR45B, PLPP1, GABPB1, NCF4, ST3GAL1, MTAP, GREB1, ODF2L, GSK3A, VPS13D, PNRC1, CD247, DAXX, CFAP210, PTPRS, NOL10, ARL5C, RABL3, RELA, SLC25A22, TBCEL, CDV3, MOCOS, MED7, IRAK2, NTN1, ITGB1, DNMT3A, C3AR1, COPG1, COL18A1, HSF2, HTT, OSGIN2, ISG15, ALCAM, TXNL1, RHOB, GSPT1, DHRS9, ZMPSTE24, UBE2F, SCO2, USP32, TRIM56, TRAPPC3, STX11, BCAT1, EIF4G1, GUSB, CLTB, NDST2, CERS2, IRAK3, TMEM26, DBNL, IRF1, TBKBP1, NOP16, SRD5A3, RPL6, SMIM3, SLC6A8, COPS2, AP1G1, PLAU, CD276, RPS27A, EIF5, RPF2, MRTO4, PRR13, CLEC4D, LZTFL1, CEP170B, PPP4C, DCK, SLC31A2, SBNO2, KRI1, ZDHHC6, SMOX, RAB33B, GPR107, AP1M2, SNRNP27, MIEF1, BIRC3, BCL3, VPS37B, PIM1, SMPDL3B, RPL15, HK3, FABP3, ATP6V1D, AZIN1, RRP7A, CISH, ALG9, CNBP, MLKL, GPT, ZFPM2, HSPA8, ANKRD50, SLC38A1, MADCAM1, MMP13, CNIH1, TBC1D10B, GMFG, NRDC, NEU1, RAP1GDS1, PRKCSH, YRDC, PAM16, CD80, TMEM168, TTC17, DUSP10, WDR43, COPA, USP31, WDR1, IGSF6, SLC9D1, RPL27, TMEM128, ZNHIT6, LARP1, WFS1, DDB1, ATP6V0C, RABEP1, CD47, TDRD7, SOD2, ACP5, EIF4A1, SRSF2, VCP, IQSEC2, PLA1A, CYFIP1, POLDIP3, RABGEF1, CCT4, DHX8, NBN, TRMT10C, APOBR, LONRF1, UTP14A, CEP85, TMBIM6, CEP63, SOWAHC, ACOT7, FLNA, SDAD1, TNFAIP3, ACTN4, HNRNPK, NARS1, HNRNPC, KREMEN1, PSMB7, EMP3, ABR, CHORDC1, UHMK1, APAF1, SPTY2D1, AKR1A1, SEC23IP, AKAP3, BRWD1, CASP4, TNFAIP2, TMSB10, PAK2, BCORL1, CAMTA2, ARHGDIB, TSLIG3B, ATF4, SSU72, EXOSC9, RND2, LGALS8, ABTB2, DNAJC10, ZFR, OSGIN1, PURB, GRAP, FAM50A, LY75, MTHFR, TFEC, SLAMF8, KPNA3, AP3M2, DNAJB12, RAD17, FOXP1, KITLG, DYNLL1, SERTAD1, PCBP2, PRMT2, COQ7, TMEM176A, HIP1R, MAN1A2, STOM, CSF1, ATF3, ESF1, ABCC5, SLC1A2, TSPAN13, SRXN1, SLC26A9, ORMDL3, NDEL1, TREM1, WASF2, SPRED2, RUNX3, TMEM171, RNF185, SLC25A43, PIWIL2, ZMYND15, RPL22L1, PSTPIP2, RCHY1, DDX5, PBDC1, DDX6, SLC25A24, PTBP1, ST13, TMA16, DCUN1D2, DDX60, NOP56, NOD2, ZDHHC5, ST3GAL2, ST3GAL3, IPO5, XKR8, FXR2, MFAP3L, CLEC2D, KLF6, LCOR, ARMC7, SEC13

Column: 41420_2025_2295_MOESM5_ESM.xlsx-aged_LPS_BV-2_vs_human_upreg-human_mouse
Genes (302): YTHDF2, NCOA5, STAU2, RPS2, DNAJB2, PIP5K1B, SLC38A6, EIF4G3, FASTKD4, PWP2, PDGFA, KIF1B, RAB15, RABGGTA, PSMB10, SLAIN2, MOB1B, IKBKE, TAPBPL, MRPL38, ZC3H11A, EPC2, RPL12, ATP11B, DUSP3, RPL7A, TAPBP, PPM1B, RGS3, CSNK2B, USP54, RANBP10, IRF9, BST2, ATF5, TMEM185B, STARD5, TRIM25, RPL8, PLEKHA3, PAIP2B, NCF1, CCNK, PTPN2, PRDM2, IFRD2, CBL, ARHGAP22, EEF1D, CHIC2, TCIRG1, LGALS3BP, JUNB, RPL13, KLHL12, BAX, POLR2C, PRRC2A, FAM20B, STRN4, PPP6R1, FAF2, PGS1, HNRNPD, KCTD10, SFPQ, HDGF, UBE2A, LIMS2, RPS19, EBI3, BMPR1A, KIF5B, PUM3, WDR46, LRRC25, ANXA2, GCLM, RPS26, DEF6, MTPN, CXXC1, SIAH2, WDR36, LST1, SLC27A1, NMT1, MTMR7, CYRIA, KPNA4, BAZ1A, FLOT1, PDE4B, CHD2, PIEZO1, ATP9B, EDF1, RHOA, ALG12, NOL12, IFIT3, EID3, CLOCK, CTSO, SLC11A1, LCP2, PTPN12, SLC12A7, APP, RPL9, DUSP2, RPL18A, RPS6KA4, DPM2, MED15, UBR4, CEBPD, WHAMM, BAIAP2, STARD3, CHUK, RPL27A, PFKL, CDC42EP4, PIK3C2A, RAP2C, RPSA, CPEB4, RPS9, NFKBIE, SNX20, ADPRH, PPP3CB, SATB2, ZBTB42, APBB3, TJP2, GNA13, GXYLT2, DDX54, ACSL5, BANP, SPRY2, EXOC6B, EIF3A, CYTH4, PTPN14, RAB1A, DHX33, GNB2, SLC41A2, WDR37, FEM1C, ANKRD13A, GSK3B, SUGP1, PPP2R2A, MAP2K2, MED27, SH3TC1, SBDS, SIN3B, LIMD2, SPI1, RPL7, LDLR, USP14, ARAP1, POU2F2, NCKAP5L, CTSZ, MAP3K6, FNIP2, TAL2, APRT, IRF7, MARCKS, MAPRE2, ARHGEF7, KDM6B, RPLP0, PHTF2, YWHAE, ABCD4, RNF31, LRRC41, FGD3, FOXJ3, STAB1, HIPK2, RIPK2, SERF2, EIF3G, CYBA, PLEKHJ1, PDCD11, RAD23A, TMEM219, DHPS, RHOQ, SLC16A3, UBE2E2, ASL, MOV10, VCL, YWHAZ, CDR2, NUCLEOLIN, FMNL1, MGRN1, TCF25, TM9SF4, MED13L, AFTPH, GBGT1, RAC2, GLS, PSMB9, BAG6, CNOT7, SIK3, GSR, CD37, PI4K2A, CYBB, CCNJ, PPP2R5A, RRAGA, STX3, RHBDF2, HIF1A, VPS4B, ATF6B, LRRC8D, LYN, LRRC59, SMG9, CD14, CEBPB, TAP1, HERC6, ZDHHC12, SOCS7, ALG1, CPD, CD2AP, ZBTB7A, RPS18, PDE8A, RLIM, AZIN2, NLRC5, CD82, SERTAD2, RRAGC, PICALM, SLC25A25, FSCN1, SERPINB9, TOM1, PSMB8, USP25, PLEKHA4, EIF4E, RPL10, PABIR1, COMMD6, RIOK2, TLR3, ACVR1B, TYK2, NUAK2, POR, ARIH2, FLII, DDX39B, PPP2CA, ADRM1, ENSA, TREX1, ARID5A, SERINC2, JAK2, BMP2K, CLN3, MIF, GRAMD1B, PLXND1, SHISA5, NINJ1, PAFAH1B2, CDC37, TMOD3, LPCAT2, TNFSF9, EEF1G, MRPS18B, KLF7, PIN1, LANCL2, CAPG, LTBR
